Gene lists read by software from the paper's tables and supplementary files (Rummagene). Names were converted to human gene symbols, whatever the organism studied; row order is not kept.

Genes (11): CASP8 CASP9 CDH1 FAS GAPDH PANK1 SNAI1 TJP1 TWIST1 TWIST2 VIM
Column: 12672_2024_Article_1251.nxml-Table_1-Genes

Paper: PMC11358577
